Paper: PMC6913889
Gene lists read by software from the paper's tables and supplementary files (Rummagene). Names were converted to human gene symbols, whatever the organism studied; row order is not kept.

Column: v1.xml-TABLE_1-Gene; v1.xml-TABLE_2-Gene
Genes (14): BDNF CMIP CNTNAP2 COL4A2 COMT DCDC2 DNAAF4 FOXP2 KIAA0319 NRSN1 RBFOX2 ROBO1 SETBP1 SLC2A3
